Paper: PMC11733129
Source: Rummagene, which extracts columns of genes from supplementary tables. Genes are given as human symbols even where the study used another organism, and not in the table's order.

Column: 41598_2024_82448_MOESM1_ESM.xls-cow_conception_rate-Unnamed_1
Genes (8): NLRP12, UBE2W, C1QA, DDX24, WIZ, ADGRV1, C2CD5, COX10

Column: 41598_2024_82448_MOESM1_ESM.xls-cow_conception_rate-Unnamed_5
Genes (35): S1PR3, HCST, TTC22, EIF2B1, MORN4, CCL14, NKG7, DISP1, FHL2, MYH14, MAP2, ARMC12, GAL3ST3, GSTT1, GAA, FBXO40, SAFB2, CDK18, CD37, C3, CCDC137, DOCK3, IGF2, CCDC40, SLC25A28, ELL3, SLC29A1, CX3CL1, OTULIN, ETFBKMT, SPOUT1, SAFB, MOB1B, QSOX2, ZNF318

Column: 41598_2024_82448_MOESM1_ESM.xls-cow_conception_rate-Unnamed_13
Genes (8): GPR156, ZNF613, RNPEP, PFAS, CCDC137, LGI4, PDE6G, PROCA1

Column: 41598_2024_82448_MOESM1_ESM.xls-cow_conception_rate-Unnamed_21
Genes (7): DSTN, YTHDF1, FGF6, NAPSA, BPHL, FAR2, ELAC2

Column: 41598_2024_82448_MOESM1_ESM.xls-cow_conception_rate-Unnamed_25
Genes (5): C1RL, RGS11, HBS1L, HP, MORN4

Column: 41598_2024_82448_MOESM1_ESM.xls-cow_conception_rate-Unnamed_33
Genes (35): SGPP1, DSC2, ANKS3, CLSTN3, RBM43, RPL12, CCDC137, IFI27, TMEM169, OXLD1, DGAT1, PSMG4, CNTN1, ETFBKMT, REP15, MAPK15, FAM170A, VEZT, ACSM5, MKX, TTC4, ITPR1, ZNF148, LYSMD3, GAA, CCNG2, ENOPH1, SCN1B, NKG7, NUDT9, OSCP1, SHKBP1, SMOC2, TOLLIP, BHLHE23

Column: 41598_2024_82448_MOESM1_ESM.xls-cow_conception_rate-Unnamed_45
Genes (20): LIN7B, P2RX4, ZNF793, ZNF404, INTS8, SURF4, RAB3IL1, CCDC102A, SLC16A3, LZTS3, AAR2, RGS1, SATB2, MED27, SLC22A23, CCDC106, EMC9, RPL11, ZNF473, CPSF4

Column: 41598_2024_82448_MOESM1_ESM.xls-cow_conception_rate-Unnamed_49
Genes (11): ENOPH1, KCNA6, LAPTM4B, BCAS2, IGFLR1, MKX, QSOX2, PSD4, MRM1, ZNF473, ZNF613

Column: 41598_2024_82448_MOESM1_ESM.xls-cow_conception_rate-Unnamed_61
Genes (26): KIRREL3, AHCY, DKKL1, CDK5RAP1, SPATA6L, PARP14, BTBD9, AIP, FBXO24, ADAMTS8, FCER1A, ENOPH1, PTPRN2, FBXO40, TIGAR, ZNF613, FGD6, IGSF23, ARHGAP44, HYPK, ZNF575, ELOVL6, NCOA6, ZNF79, NFKBID, OXLD1

Column: 41598_2024_82448_MOESM1_ESM.xls-cow_conception_rate-Unnamed_65
Genes (7): NUDT19, POPDC2, PRDM4, CCDC137, RAB15, ZWINT, AGTRAP

Column: 41598_2024_82448_MOESM1_ESM.xls-cow_conception_rate-Unnamed_73
Genes (10): SERINC4, SBSN, POLH, STXBP5L, EVA1B, NKIRAS2, VEZT, EML6, CCDC137, NPHS1

Column: 41598_2024_82448_MOESM1_ESM.xls-cow_conception_rate-Unnamed_77
Genes (11): CCDC137, KNL1, TXNDC15, VPS13D, ANKS1A, ARL2BP, MATN2, MORN4, HSD17B13, RANGRF, ENOPH1

Column: 41598_2024_82448_MOESM1_ESM.xls-cow_conception_rate-Unnamed_93
Genes (24): MAD2L1BP, WAC, SEC14L3, C1RL, POLQ, ELOC, CCDC137, APOA1, PDCD6IP, KASH5, HPN, SLC27A6, RUNDC1, UMPS, NKG7, PLCE1, NUDT19, ATRN, FLACC1, ZNF613, SLC19A3, ACRBP, ENOPH1, ZNF283

Column: 41598_2024_82448_MOESM1_ESM.xls-daughter_pregnancy_rate-Unnamed_1
Genes (12): ABHD16B, C2CD5, KCTD18, NLRP12, CCNK, ORAI3, DDX24, COX10, AOX1, E2F4, WIZ, SLC6A16

Column: 41598_2024_82448_MOESM1_ESM.xls-daughter_pregnancy_rate-Unnamed_5
Genes (26): DCK, TNXB, FBXO40, S1PR3, SLC29A1, IGF2, ZNF184, RRP36, NAA40, EIF2B1, SAFB, DOCK3, FBXL19, SBK1, MOB1B, CACNB3, EFNB3, ZNF318, LCMT2, SAFB2, SLC25A28, ELL3, QSOX2, CDK18, GAA, C3

Column: 41598_2024_82448_MOESM1_ESM.xls-daughter_pregnancy_rate-Unnamed_13
Genes (10): SLC35E4, AOX1, CIMIP4, ZNF613, MAD2L1BP, SERPINB12, TM4SF5, LGI4, SLC35G1, DLK2

Column: 41598_2024_82448_MOESM1_ESM.xls-daughter_pregnancy_rate-Unnamed_21
Genes (9): BPHL, YTHDF1, THAP11, LCMT2, DET1, TC2N, NR2C2AP, TIGAR, KCTD18

Column: 41598_2024_82448_MOESM1_ESM.xls-daughter_pregnancy_rate-Unnamed_29
Genes (27): PSMG4, FBXL19, ATP23, GLIS2, LYSMD3, ANKS3, BHLHE23, ACSM5, ARFRP1, ZNF583, FCRL1, MKX, CNTN1, NUDT9, TOLLIP, BDH2, GAA, RHNO1, CSF2RB, ZFP14, ITGA2, HSPB3, SCN1B, ETFBKMT, IFI27, SGO2, OSCP1

Column: 41598_2024_82448_MOESM1_ESM.xls-daughter_pregnancy_rate-Unnamed_41
Genes (21): FAAP24, PEPD, SLC22A23, OTUB2, ZNF404, TRIM27, SATB2, P2RX4, TBPL1, SEC23B, CCDC106, EMC9, ZNF473, SLC16A3, ZNF570, CPSF4, SLC22A4, ZNF793, WASHC1, TSPAN32, PDE4A

Column: 41598_2024_82448_MOESM1_ESM.xls-daughter_pregnancy_rate-Unnamed_45
Genes (5): CDH4, KCNA6, MED23, ADAP2, SLC25A25

Column: 41598_2024_82448_MOESM1_ESM.xls-daughter_pregnancy_rate-Unnamed_57
Genes (19): ST8SIA5, PARP14, ZNF613, CACNB3, ADAMTS8, ZNF79, CBFB, DKKL1, BTBD9, NFKBID, SPATA6L, RPS4Y1, ICAM1, ZNF575, UBA5, TIGAR, ELOVL6, FCER1A, ARHGAP44

Column: 41598_2024_82448_MOESM1_ESM.xls-daughter_pregnancy_rate-Unnamed_69
Genes (10): SIRPB1, EVA1B, TP53BP1, SBSN, SERINC4, POLH, CEP55, SCN3A, MFAP1, EMILIN2

Column: 41598_2024_82448_MOESM1_ESM.xls-daughter_pregnancy_rate-Unnamed_73
Genes (9): RANGRF, TCN2, TXNDC15, EDN3, PNP, SLC25A29, ECRG4, VPS13D, SNRNP35

Column: 41598_2024_82448_MOESM1_ESM.xls-daughter_pregnancy_rate-Unnamed_81
Genes (17): KCNAB3, ZNF382, CBX8, TLR10, PLCE1, MAD2L1BP, NFKBIL1, TRIM31, SEC14L3, KCTD18, NKG7, NUDT19, KASH5, SLC35G1, BDH2, UMPS, WAC

Column: 41598_2024_82448_MOESM1_ESM.xls-heifer_conception_rate-Unnamed_1
Genes (11): ADGRV1, PUM1, ZNF404, COX10, PGAP1, NLRP12, EMP2, COQ2, GPN1, CLDN5, FRZB

Column: 41598_2024_82448_MOESM1_ESM.xls-heifer_conception_rate-Unnamed_5
Genes (37): IFITM10, HCST, UBE3B, TPGS2, METTL17, TSSK2, RNF39, ACRBP, HCRTR1, KPNB1, RUNX3, ECHDC1, USB1, VPS35, FAM161B, JARID2, VSTM2L, PI4KA, FCRL6, SPOUT1, OSBPL5, POLR1H, HELB, SLC35E4, ZFYVE27, FBXO40, POLR2C, CCDC40, SERPIND1, CLDN5, NKG7, TRIM15, PTGDR2, MRNIP, COQ2, PIK3R5, SYT8

Column: 41598_2024_82448_MOESM1_ESM.xls-heifer_conception_rate-Unnamed_13
Genes (10): AMDHD1, PLEKHH1, TBC1D32, ZNF613, GPR156, LGI4, PFAS, POLR3H, DUSP5, GJB2

Column: 41598_2024_82448_MOESM1_ESM.xls-heifer_conception_rate-Unnamed_21
Genes (8): SMAP2, DSTN, ATF6B, SCG5, SQSTM1, DBNL, BPHL, CHST9

Column: 41598_2024_82448_MOESM1_ESM.xls-heifer_conception_rate-Unnamed_25
Genes (8): C1RL, TNK1, RGS11, ACSM3, TRIM26, TRIM40, KIR2DS1, ENTPD6

Column: 41598_2024_82448_MOESM1_ESM.xls-heifer_conception_rate-Unnamed_29
Genes (42): MAPK6, ETFBKMT, GPR35, LYSMD3, BPI, RAB18, ACTN1, ACSM3, NUP88, RBP5, NEU2, DGAT1, BMP1, KCTD3, FNDC4, SLC25A17, TMEM169, MAP3K5, ANKS4B, NEK4, ECEL1, DNM1L, PDP1, HNF1B, KCNA4, FBXO7, BBS2, ANKRD39, NUDT9, ACSM5, ANKS3, POMC, COQ2, ALDOB, TRIM52, CNR2, RBM43, RNF146, MKX, TIGAR, GAA, MRNIP

Column: 41598_2024_82448_MOESM1_ESM.xls-heifer_conception_rate-Unnamed_41
Genes (13): YES1, AAR2, EPB41L1, GYS1, CCDC102A, CENPA, EMC9, CD6, GCNT2, ZNF404, P2RX5, LIG1, GPI

Column: 41598_2024_82448_MOESM1_ESM.xls-heifer_conception_rate-Unnamed_45
Genes (7): MYO1H, RAB17, SNW1, MRNIP, CEP85, DHRS4, RIDA

Column: 41598_2024_82448_MOESM1_ESM.xls-heifer_conception_rate-Unnamed_49
Genes (7): CBLN3, HPSE, PPP1R3E, SLC32A1, RBM43, PLEK2, RNF146

Column: 41598_2024_82448_MOESM1_ESM.xls-heifer_conception_rate-Unnamed_53
Genes (27): POMC, VTI1B, CDK5RAP1, P2RX5, AFF1, EIF2D, KCNK3, PARP14, COQ2, ENOPH1, SLC35F6, SPATA20, HSD17B13, ELOVL6, TGM2, MFSD2B, MRTO4, FBXO40, THRSP, HNMT, NCOA6, ADAMTS8, NEK4, TIGAR, DKKL1, ARHGAP44, GTF2A2

Column: 41598_2024_82448_MOESM1_ESM.xls-heifer_conception_rate-Unnamed_61
Genes (10): ZNF181, MAN1C1, CDC73, POLR3H, TRIM52, SLC1A1, SPATA20, EVA1B, LRRC4B, STXBP5L

Column: 41598_2024_82448_MOESM1_ESM.xls-heifer_conception_rate-Unnamed_65
Genes (7): IFITM10, TST, SLC27A2, TSSK2, HSD17B13, KCNQ4, COQ2

Column: 41598_2024_82448_MOESM1_ESM.xls-heifer_conception_rate-Unnamed_81
Genes (18): ACSM3, WAC, KHNYN, SLC19A3, POLQ, RPTN, PI4KA, LY9, POLR1H, TRAF3, SPATA20, C1RL, FZD10, COQ2, ZNF687, NUDT9, POPDC3, SP6

Column: 41598_2024_82448_MOESM2_ESM.xls-Sheet1-Significant_genes_based_on_GWAS_results
Genes (22): LSP1, GC, ZNF613, KLHL8, SLC12A8, KALRN, CTSD, SHANK2, AFF1, CCDC88C, UMPS, NADSYN1, CD276, ABCC9, MRPL23, KLK14, NAP1L4, ITGB5, CETN3, HEG1, CTU1, FBLN5

Column: 41598_2024_82448_MOESM3_ESM.xls-Ovary-Name
Genes (115): EVPL, TDRD9, ELAPOR1, GALNT15, NAV3, ORAI2, FGB, RYR2, STXBP5L, DYDC2, AIRE, MASP1, CIMIP1, GZMB, ATP5MK, MYL4, IGFN1, ZNF214, ALPK3, KRT14, COX7B2, PIK3R1, KIF15, RIIAD1, TFF3, PLEKHH2, MALL, KCNH7, FBP2, DYNLT4, PTPRZ1, RIPK4, SERPINB7, LRRC10B, PLXNA4, OR2I1, FFAR4, CFAP90, IL17B, FAM216B, PRUNE2, SPACA9, CALN1, ATOH8, ACTN2, RSPH14, DTNA, MORN3, GRB14, PON3, CCDC102B, ATP2B2, ZNF529, INTS6L, USP13, SH3PXD2A, DNAJB13, CLEC2A, GPR19, IGFBP1, KALRN, RAPH1, GREB1L, PIEZO2, SLC6A1, SPATS1, KLK5, CFAP263, TTR, CILP2, RDH16, KLRF2, TTC6, MT2A, DPP4, TANC1, LDLRAD1, FZD10, PBLD, ZKSCAN8, C5, OOSP2, PAPLN, PRDM5, SLC4A7, GPAM, DCLK3, WIF1, GABRB1, IGDCC4, PITX2, SCN4B, GTF3C4, ANXA8L1, NWD1, RPL12, KPNA5, CCDC136, ASB4, CACNA1C, COL4A3, MSTN, LRRC15, CDKL1, CCDC146, PLCXD3, NMNAT2, HHATL, MPZ, NT5DC3, CCDC88A, TSPAN1, SGK1, THBS4, VWF

Column: 41598_2024_82448_MOESM3_ESM.xls-Endometrium-Name
Genes (65): DIRAS2, COL6A5, SPIN2A, KCNH8, CADPS, SLC5A5, C1QTNF6, RSPO1, APOLD1, KLHL33, CFB, TMEM72, SCNN1G, SCNN1B, RGS18, GJB2, CXCR3, PBLD, SERHL2, SPIC, SGCA, SPHKAP, OR11H7, CCL11, GALR2, HEPHL1, MAFF, CSRP3, UPK3BL1, JPH3, RRM2, SLC6A7, ATP6V0D2, MINAR1, EEF1A2, JCHAIN, NPAS4, ACTG2, SLC26A4, AQP5, TNN, THBS1, EDN2, VNN2, UPK1B, KLHL38, GSTA3, CNR1, CNN1, IL17B, TERT, ABO, CLGN, PLIN5, GABRG3, MTUS2, PCP4, SERPINB13, SLC2A5, GPC6, NR4A3, ACTC1, SPP1, WIF1, FKBP1B

Column: 41598_2024_82448_MOESM9_ESM.csv--TWAS
Genes (371): POMC, FRZB, UBE2W, NKG7, ZNF583, ANKS3, ZFP14, KASH5, CCDC40, C2CD5, MFSD2B, PLEK2, FGD6, IGSF23, SLC27A2, EMILIN2, REP15, MAP2, UPK1A, EPB41L1, BDH2, MATN2, TRIM31, OTUB2, FCRL1, PIK3R5, LYSMD3, BTBD9, ATF6B, CCNK, JARID2, MORN4, SERPINB12, MED27, DISP1, KCNA4, RIDA, CX3CL1, FNDC4, CCDC106, PPFIBP1, SLC25A25, YTHDF1, RUNX3, APLP1, AGTRAP, CBX8, HCST, CACNB3, SLCO5A1, BBS2, DGAT1, NUDT19, MRNIP, MKX, GCNT2, SAFB, TBPL1, NEK4, SLC25A28, CDK5RAP1, CCNG2, PSD4, LRRC4B, FBXL19, ANKRD39, SLC2A4RG, SERINC4, SERPIND1, KPNB1, TPGS2, ACSM3, KCNAB3, HBS1L, COL8A2, CPSF4, CD6, AIP, TRIM52, SYT8, TLR10, EIF2B1, VTI1B, WIZ, CHST10, ATRN, TRIM26, TRAF3, RBM43, ANKS1A, OXLD1, C1QA, INTS8, NAPSA, PPP1R3E, STX7, PRDM4, HSPB3, APC2, PUM1, WDR5B, S1PR3, LCMT2, NAA40, PDE4A, KIRREL3, CCDC102A, ZNF570, RUNDC1, SKIC2, GPR35, GPN1, MRM1, TRIM27, LY9, FLACC1, FGF6, ZNF793, SLC22A4, KCTD3, ANKS4B, HACD1, E2F4, HP, PLEKHH1, ZWINT, SLC35E4, FLT1, PTGDR2, RGS11, ZNF184, EVA1B, HPSE, GLIS2, POLH, ADGRV1, RHNO1, HELB, SLC25A29, CDK18, C1RL, NKIRAS2, RGS1, PTPRN2, MYH14, POLR1H, ECRG4, ARFRP1, GNAZ, BPI, MOB1B, FAM170A, SMAP2, SCAMP4, ARL2BP, OSBPL5, SBK1, ADAP2, ARRDC3, ZFYVE27, MAD2L1BP, KCNQ4, ELAC2, DOCK3, NEU1, PDP1, RBP5, PROCA1, PEPD, MED23, CES4A, CCDC137, CCHCR1, TTC22, DET1, GAL3ST3, VSTM2L, OSCP1, CENPA, BHLHE23, FLVCR1, ZNF382, PARP14, CBLN3, NUP88, MAG, CSF2RB, SP6, SLC19A3, RAB15, POLQ, SHKBP1, RBFOX3, RAB3IL1, RNF39, PRKAR1B, OTULIN, ICAM1, SIRPB1, POPDC3, POPDC2, CD37, ZNF181, METTL17, KHNYN, KCTD18, DCK, DHRS4, NFKBID, IGFLR1, MAPK15, FHL2, ORAI3, TNXB, LIG1, LZTS3, PLCE1, BPHL, RPS4Y1, MAN1C1, CEP55, DUSP5, EMC9, RAB17, SLC27A6, FBXO7, GSTT1, DRC1, CCL14, SLC25A24, MAPK6, COQ2, HYPK, WASHC1, TC2N, ZNF473, POLR3H, SNW1, VPS13D, ACRBP, ELL3, TTC4, DSC2, KLK1, SEC14L3, EML6, FAAP24, SLC35F6, TSSK2, TRIM15, CLSTN3, AGO1, IFRD2, TRIM40, GTF2A2, ABHD16B, RPTN, ZNF404, ALDOB, SPOUT1, FBXO24, SLC35G1, KCNA6, GPR156, SCG5, FAM161B, NCOA6, SEC23B, THAP11, MAP3K5, NR2C2AP, PGAP1, EDN3, VEZT, ZNF318, CNTN1, IGSF5, HSD17B13, ZNF148, THRSP, FBXO40, CDH4, LGI4, SATB2, BCAS2, CIMIP4, MPC2, TMEM169, ENOPH1, ELOVL6, ZNF575, TM4SF5, ZNF79, ZNHIT3, DLK2, C3, KIR2DS1, SLC22A23, HCRTR1, P2RX5, ECEL1, USB1, AAR2, HNMT, CEP85, HPN, MYO1H, HNF1B, SLC6A16, ACSM5, ENTPD6, SGO2, PDE6G, GYS1, ATP23, SCN1B, POLR2C, NOTCH4, FAR2, SGPP1, KCNK3, TNK1, FUT6, KCNN4, MFAP1, ARMC12, CNR2, CLDN5, SLC1A1, EIF2D, IFITM10, FCER1A, PSMG4, UBA5, DKKL1, FCRL6, ZNF283, EMP2, RNPEP, SCN3A, SPATA6L, P2RX4, SPATA20, MRTO4, CBFB, TBC1D32, NPHS1, TSPAN32, AMDHD1, ZNF687, EFNB3, SLC25A17, SAFB2, RRP36, ATP11A, CDC73, NFKBIL1, CHST9, ITGA2, NEU2, DDX24, LIN7B, SLC16A3, UBE3B, DNM1L, RNF146, SLC32A1, SNRNP35, ST8SIA5, ERCC5, KNL1

Column: 41598_2024_82448_MOESM9_ESM.csv--GWAS
Genes (16): LSP1, ITGB5, ABCC9, MRPL23, CD276, CTU1, KLHL8, SLC12A8, CCDC88C, NADSYN1, CTSD, CETN3, HEG1, GC, KLK14, SHANK2

Column: 41598_2024_82448_MOESM9_ESM.csv--WGCNA
Genes (1409): HP1BP3, LRP1, IL17RA, NDUFS5, RAD23B, DCAF11, PCOLCE, RPL19, ESYT1, SEC62, HMGN1, SEC61B, RPS20, ANKRD50, ATP5PB, TMED4, UBA1, TSPAN6, MXRA7, PRMT1, LRRC8A, SRSF2, SYPL1, RPS11, UCHL1, ANXA11, GNG10, FSCN1, DENND5A, CCDC80, RIOK3, OAT, ANKRD13A, CAPNS1, TMEM176A, PLXNB2, P3H3, MFN2, DDX39B, CMTR1, WWC3, ANKRD17, STX18, PFN2, MAPKAPK3, RGN, NDUFS1, ASCC2, TSPAN13, KRT8, CCT5, TSPAN3, EIF4B, HSPB6, TMED1, RYK, KHDRBS1, WDFY1, ELAVL1, BCAM, SUMF1, SELENOF, EPS8, RPL34, DEGS1, CST3, SCPEP1, CERS2, PTMS, TMEM254, BGN, EID1, FAM168B, CHID1, RPL7A, YWHAZ, CREG1, CCT2, OGA, NENF, SEC61A1, EIF2S3, KLF6, RPS24, CCNG1, RPLP2, ROBO1, CASC3, SHISA5, RGL2, RBX1, PTN, HSP90B1, RSU1, YBX1, NUP98, PTGDS, SLC39A1, ARHGAP29, S100A13, SREBF1, RPL13A, TM9SF2, CAPN1, ATP5PF, CNOT1, TM4SF1, GABARAPL2, CLEC14A, SCG2, PRSS23, UBB, CHPF, COL14A1, FERMT2, PPP2CA, HSPA5, RPL18A, RPL23, RPLP1, RPS29, RAP1A, EIF3D, RPS19, RETREG3, ARPP19, CDC42, SBF2, TAGLN, TMEM248, TMEM176B, MAN2B1, TPD52L2, BAG1, F2R, PSMB2, RANBP2, PALM2AKAP2, CLINT1, CUL4B, FN1, PRDX4, MACROH2A1, ARHGAP1, XPO1, IARS1, CTSC, DDOST, DNAJC14, PIEZO1, HNRNPA3, COL12A1, P4HB, CNRIP1, AGPAT1, GLO1, RPL18, RPS28, LPIN1, SERF2, COL6A1, FYN, GJA4, POLE3, EIF3L, CLPTM1L, RPS6, SELENOT, H3-3B, TARS1, SH3GL1, RER1, ACTG1, RACK1, ATXN10, GALNT1, PECAM1, PXN, KDELR2, AVPI1, RPL22, ATP5MC2, PSMB8, HSPA8, ST3GAL4, RPL7, ALDOA, MAT2A, BECN1, EEF2K, PPP1CA, GDI2, RAP1B, DLST, ARHGEF10, LDHB, STMP1, ACTB, SPART, TBX3, PEA15, DDX6, CUX1, ACE2, ATP6AP1, HEXIM1, HECTD1, RAB13, TMEM50A, EIF2S2, JAM3, SRPRA, CTNND1, PLXND1, ARHGDIB, CANX, SMARCE1, PPT1, IPO5, CRISPLD2, NONO, MFGE8, ZC3H11A, EIF6, LRPPRC, CHMP2A, CSRP1, CLSTN1, ATG101, POFUT1, ATP2C1, RPL4, DPYSL3, HDGF, EIF4A1, EEF1D, SFPQ, RAB5C, ACACA, MPRIP, IGFBP6, ISCA1, MSX1, CTNNB1, GLUD1, PRDX6, TSPAN7, H2AZ2, RBM39, IGFBP3, NADK, IL13RA1, CTDSP1, SLC16A12, WDR82, PSME1, BZW1, CALCRL, FABP3, SPARC, ATP1B3, ARPC2, TMED7, POFUT2, SCAMP2, ELN, PIGS, PIK3R4, TNFRSF1A, MMADHC, DDB1, NEK9, SLC52A2, BSG, ATP6V0B, RAB11FIP5, RPSA, CDC42BPB, ATP5F1D, UBR5, SLC25A6, NEDD8, OCIAD2, EIF3A, SGTA, CD93, POLR2E, SAE1, UBL3, GPX3, IP6K1, RETREG2, SUMO3, STAT1, TMEM43, GORASP2, PRKCSH, RTN3, ARPC4, SMAD5, SRSF3, AMZ2, ARMCX3, OAZ1, WBP2, WDR83OS, FYCO1, CDH5, MAF1, SON, TNFRSF10D, CD151, COX6A1, HSBP1, SEC24C, RAN, MARCKS, ELOB, IFIT5, GAPDH, TMED2, MAGED2, ANTXR1, ATP5MG, TRAM1, MIMS2, THRAP3, TAPBP, FMOD, ITM2C, SNX1, USP8, TUBB6, ARHGAP35, BAZ2A, TOR1AIP1, RRBP1, FBH1, SERINC1, PABPC4, RAB11A, CRK, IGFBP7, EIF3M, PPP6R3, AGA, UBE4A, PSMB1, GUSB, PBXIP1, RPS15A, NDUFB9, ACAA1, HMGB1, MCL1, TPRG1L, PXDN, EMC7, SND1, RPL13, ADAMTS2, RPS26, EIF3H, YWHAE, FIS1, MRC2, FKBP4, PTPRM, P4HA2, ERLIN2, CSNK1A1, RNF11, ASNSD1, SPINT2, SOAT1, MVP, DHTKD1, ADAMTS1, CBX3, BCLAF1, USP22, QARS1, VCAN, F11R, HNRNPH2, PDXDC1, FXR1, NUDCD3, CAPZA1, NPEPPS, AOC3, CALCOCO2, IDH1, DYNLT3, CLIC4, AAMP, RCBTB2, ATP6V1E1, ZC3HAV1, GDE1, ATXN7L3B, TAX1BP1, LMBRD1, NDUFA13, ITM2B, ARHGAP10, NDUFB8, COL1A2, STK10, PLPP1, PSMD2, SMARCA2, PTPRB, DST, PLOD1, SPTBN1, PSMD13, PUF60, RPL29, SGCB, PSMB5, HNRNPAB, VMP1, ANP32B, POMP, CLIC1, H3-3A, ARID1A, RPL35, VPS28, WIPI2, NET1, DERL1, FUCA1, DR1, NDUFB5, ATP5MC3, ZYX, CNN3, AP2M1, COXFA4, DDX3X, MFF, CDS2, UBAC1, KHSRP, NOTCH3, SF1, EIF5, B2M, KDELR1, PRPSAP1, CALR, FSTL3, RAB1A, ATP5PO, ITGB1, GARRE1, CCT8, RPL35A, SS18, PARVA, MSRB3, DIPK2A, NPRL2, P4HA1, PFDN5, DNM2, NPLOC4, ZDHHC20, AEBP1, LEPROT, BNIP3L, APOE, STMN1, IGFBP4, YIPF3, MORF4L1, HMG20B, RPLP0, CCT7, APRT, PALS1, USP5, GSPT1, VASH1, COL1A1, JAG1, FSTL1, SNRPB, CIC, IMMT, IFI6, SF3A1, CDK9, COL5A1, ATP6V0E1, MGP, SMARCC1, CCN2, RPS21, TMEM47, SH3BGRL, DCAF8, ATAD1, LAMB1, SRRM2, COPB1, RPS9, MXRA8, NPNT, EIF4G2, HSP90AB1, IK, RABAC1, RPS3A, ZMIZ1, EIF3F, PSMB7, B3GNT2, STIP1, GOLM2, DPYSL2, TCF12, PAFAH1B1, HSPA4, ETFB, PTP4A1, RRAGA, ITGA6, PAPSS1, MYL12A, SDF4, DNAJB1, NID1, SYT4, REEP5, TMBIM4, PAK2, ISYNA1, ERGIC3, CLTA, RPS5, CD46, EIF3I, RPS18, BTG1, WNK1, NAA50, TMEM109, HLTF, MBD2, ARHGDIA, PPP2R1A, PCDHGA2, UBQLN1, LBH, RPS13, LMNA, LTBR, SAT1, DGCR2, RPN2, ASMTL, LIN7C, H2AZ1, SELENON, NDRG3, RPL37A, UQCRFS1, GPX8, VWA5A, PINK1, FAR1, SRSF6, EHMT2, PTTG1IP, OXA1L, AKT1, PIP5K1A, RPL23A, NDUFV2, UBE2B, EMC10, FKBP1A, PRELID1, ZC3H10, TNS3, AP3D1, CALM1, CRAT, PSMD3, EEF1B2, SEC24D, DSE, TRAF7, PPP1R9B, RAB31, S100A16, TPM3, CDK4, EIF3CL, MYL9, BAZ1B, RPN1, ATP5IF1, FKBP10, DNAJA1, CCL21, COX6B1, TBC1D4, CTSK, ITPRID2, PLBD2, HTRA1, GNB1, NME2, GNAI2, SUMO2, GOLGA7, PRKAR1A, CLPTM1, SPG7, CRIM1, CYYR1, CKAP5, COPB2, GMPS, PAIP2, GRK5, CTSB, MANF, TRIM2, RAB10, VCL, TLE5, COX14, EDF1, APP, PTK2, NPTN, PSMC3, CAP1, CPT1A, PRRC2A, ATP6V1G1, RPL27, S100A10, PPP1CB, GPAT4, MICOS10, PSMA3, ATP5ME, ERP29, RPS10, PYGB, FASN, EEF1G, UFC1, FBN1, GABARAP, TOMM20, RPS25, TALDO1, NPAS2, RAC1, ELMO2, CCNDBP1, EIF3K, RPL15, APBB2, DYNC1I2, RPS4X, METAP2, PSMC1, SUPT6H, GPAA1, PIN1, IGFBP5, MYOF, GANAB, RHEB, EPAS1, GALNT2, SMAD4, TMEM119, SNX3, NUCKS1, CMTM6, MAPK3, PTPA, SARAF, COPS6, NCOR2, USP11, RPL14, DAZAP2, RALY, SEL1L, CSDE1, ACTN4, TUBA1A, DHX8, RNPS1, CCT3, RPL10, SLC16A1, CTSS, COX8A, ARFGEF1, EGLN1, CLU, CEBPZ, NRBP1, PRDX2, RPS8, RNF114, PA2G4, NACA, TXNDC12, THY1, PTK7, GDI1, METTL9, UQCR10, RPL30, EXOC5, ANXA5, DELE1, ARHGAP18, KCTD20, VAT1, APLP2, COX4I1, SIL1, CCNI, HUWE1, RND3, NCSTN, BRD2, MDH2, PAICS, SLC38A2, OCIAD1, HNRNPA1, LIMA1, LRPAP1, WSB2, NTAQ1, EDEM2, NRAS, TWSG1, LGALS1, RPS27, UGP2, AQP1, ANXA2, TMBIM6, RBBP4, RPL8, ATP6V1A, TMOD3, NPC2, UBE2L3, SLC38A10, PSIP1, NXN, FAM120A, DDX1, CTNNAL1, RPS15, CNBP, DCTN1, RTRAF, MAPRE1, OAZ2, CUL4A, TPP1, TTLL12, PLEKHA2, TAX1BP3, PSME2, FTH1, SULT1A1, EGFLAM, PRNP, AGBL5, EIF4A2, YIPF5, GASK1B, PRDX5, ENG, EFTUD2, MTCH1, PAM, SETD5, SUB1, COL5A2, PPP3R1, COPG1, BACE1, ALDH2, RDH10, EIF3G, CALU, RPS12, SYT11, SNX17, CD74, TMEM164, CDK16, HSP90AA1, PLEKHB2, MAN2A1, STXBP1, AP1B1, CPSF2, SDHAF2, TRIOBP, USP34, TPM2, PSMD8, TOMM22, SGCE, OTUD5, RPS14, CHMP3, COX7C, PRXL2A, CD47, PDGFRB, WDR1, CCT6A, MYDGF, LAMP2, TMEM184B, TM9SF3, SECISBP2L, ARF4, LANCL1, AUP1, ATP1A1, TPT1, CHCHD3, RAB12, CD63, COX5B, MAN1A1, CRTAP, PLAT, DAP, PEBP1, GTF2I, NECAP2, TMED10, ARF1, STOML2, ADAM9, CDH11, HM13, ESD, GOLGA2, SEC14L1, PLS3, MBNL1, VPS26A, FLOT2, FDPS, SNU13, ID2, VDAC2, RAD21, ANXA1, GFPT2, BCAP31, NRDC, SDHD, PCMTD1, TXNL1, ZFP36L1, PARP1, CDC42EP1, LSM14A, RPL24, EMC3, RDH11, EIF1AX, TJP1, ASAH1, MSN, TAGLN2, GLYR1, PDIA3, MCRIP1, MMP2, CTNNA1, FLNA, FAU, PGRMC2, PDPN, APEX1, CUL3, SCP2, PPP2R5A, GGA2, GNG11, RABEP1, GLG1, MARVELD1, TMEM14C, TOMM70, SSR3, GNAI3, LPAR6, PSMC5, TUBB, CNDP2, SAP18, RPL3, SEPTIN2, MTMR3, GNB2, FAM171A1, RARRES2, RPS2, RPL38, ALDH1A1, NIPA2, UFD1, SLC44A2, UBE2D2, KCTD10, FTL, ACAT1, ADK, CAVIN1, DDX5, WBP11, RPL10A, PPDPF, LAPTM5, PLAC9, MAP1LC3A, NFKBIA, PLD3, NISCH, ILF3, PKD2, PUM2, KIAA1217, PGAM1, HSPB1, PLOD3, NPM1, HNRNPR, PFKL, MYO1C, OXT, ZNF638, LHFPL2, AP1M1, FAM110B, CALM2, CHD3, EHD2, RAB2A, MPP1, ALKBH5, UBR4, FCGRT, BAG6, LIPA, DCN, SSR2, CFAP36, MMUT, TXNIP, FUS, ZPR1, EIF5A, CWC15, PITPNB, SRP14, SPCS2, FTO, SNRPD2, NUDT3, AHNAK, CHTF8, ATP6AP2, COX5A, MPZL1, NDUFB11, MANSC1, NUCB1, TXN, PDHA1, PSEN1, PROS1, MAP7D1, CNIH1, ARL6IP5, ADGRE5, PLXNA2, CCAR2, RPL36, TOP2B, INTS3, ZFAND3, SDCBP, NR5A1, RIT1, IARS2, UQCR11, INPPL1, GPX1, RAMP2, UBA52, UBAP2L, CD164, GNG12, YKT6, MESD, SPSB1, TRIP12, LHCGR, SLC25A3, RABGAP1, TCF25, EIF3E, RPL9, PLEC, CAST, WLS, ERH, NDUFC2, DCAF12, LGMN, TAP2, ENO1, PACSIN2, PDIA6, NDUFV1, SDHB, CLUH, MBTPS1, ANTXR2, RCN3, RTN4, HPRT1, ATIC, LTBP1, TMSB4X, MLXIP, TBC1D9B, MAP1B, HIBADH, RCN1, CNOT6L, ARF3, NUMA1, COPZ1, DCTN4, PPP4R3B, LONP1, EWSR1, CPNE1, COL6A3, UBTF, SAR1A, EIF4G3, CTSF, H1-10, CACYBP, NAGA, DHX15, NDFIP1, PRDM1, BANF1, CDC50A, THBS2, LASP1, TMEM59, RNF10, CHTOP, DHX9, STT3B, SET, TYK2, AK2, CHP1, RPL37, TRIO, RAB11B, SLC3A2, EIF1, YTHDF3, TNPO2, YWHAH, PRRC2B, UBE2D3, CSNK1G2, ATP5MF, CSRP2, TMEM9B, SELENOP, C1QTNF1, CAVIN2, S100A11, SSR1, NSMCE1, MACF1, SKP1, GNS, EIF3B, ILF2, TMEM33, ARPC1A, ADAM10, HK1, HNRNPA2B1, YWHAG, RHOA, XDH, RPS27A, GSN, DBI, CD81, ACO1, SHC1, TCAF1, RPL28, SLC25A39, RPL26, MRFAP1L1, COLGALT1, TTYH3, VMA21, RPL17, TMSB10, PICALM, YWHAB, UQCRC1, RNF145, GLRX3, RPS7, ATN1, BTBD7, CUL7, SPTAN1, SPTLC1, FBXL5, MTCH2, DDX31, U2AF2, MARCHF8, COL6A2, YWHAQ, BRK1, PJA2, FAM32A, RCN2, MAP4K4, NBR1, SERPINB6, CCT4, CD59, PFN1, PIGC, ERP44, ADGRG1, G3BP1, EEF2, PSMB4, ASRGL1, AHCYL1, PCNP, CPNE3, SRSF1, ABCB1, MYLK, POLR2A, CSNK2B, PHB1, A2M, PSMD7, GLB1, PGK1, SAMM50, FBLN2, PDE2A, SEC11A, AKAP13, KDM5C, XBP1, TMEM147, IDH3G, MYL12B, SMIM7, ST13, ULK1, SDC3, QDPR, MTDH, KCNE4, MLF2, ANXA4, EEF1A1, ILK, POR, LRP10, NELFCD, PSAT1, MIA3, TMBIM1, HNRNPK, SPPL2A, DAD1, CFL2, TRA2B, WARS1, TSN, CTSV, M6PR, FUBP1, NEK6, TIMP3, DYNC1H1, MT-ND6, HSD17B4, TMEM230, GRB10, VARS1, CPD, RPL7L1, PABPC1, HNRNPH3, MAP4, PDAP1, SERINC3, CAPRIN1, TASOR, PSMA6, ITGA5, FKBP5, TPM4, UBL5, NTRK2, FBXO21, GALNT16, SERPING1, GBA1, ENDOD1, POMGNT1, STT3A, RPS3, COPE, ALDH6A1, PSMD5, KIDINS220, SREBF2, RPL39, APCDD1, RDX, PHB2, ATP6V1D, PDIA4, PIGT, MRPL9, EFEMP2, SUCLG1, SH3BGRL3, GLUL, ARSB, CAB39, UQCRH, BMPR2, MARCKSL1, SERBP1, FMNL3, FUNDC2, RPL36AL, KTN1, ACADS, MOV10, MAPK1IP1L, SEPTIN9, IPO7, CD99, RPS23, MAGED1, COX7A2L, KDELR3, VAPA, ENSA, ATP5PD, COL3A1, MAGT1, SFRP1, POLDIP3, SBDS, ARPC3, PEG10, RPL36A, LTBP4, TSPAN9, PTMA, HSPG2, KARS1, RNASET2, BTF3, POLR2B, ACTA2, EXT2, GLRX5, CSNK1D, STAT6, PDGFRA, RPS16, AP3B1, CRIP1, RPL21, SRGN, SUPT5H, SDHA, MORF4L2, BCL2L13, NFE2L2, RPL32, HNRNPH1, MYADM, HDLBP, KIT, VPS41, PPIA, PARK7, UBXN4, CIRBP, RPL6, CALD1, CAT, RPL27A, SSR4, TMED9, USP47, RNF4, CHD4, CHMP4B, IL4R, ACBD3, DNAJA2, UTP14A, RPS17, DDR1, PPIB, JAM2, LMAN2, JPT2, SPARCL1, SMG7, ARHGEF17, MT-ND4L, ARAF, TIE1, VIM, PSMA1, GJA1, NUCLEOLIN, ARPC1B, PKM, MINK1, RAB6A, RAB7A, EIF4H, USP7, ECE1, COTL1, GPC1, RCAN2, FLOT1, RIPOR1, SLC39A14, GJA5, RPL5, NYNRIN, CTSZ, PKN1, S100B, ECM2, CNOT7, RASSF3, LAMA5, NIBAN2, SEC63, MYL6, RALB, TBC1D10B, UBE2V1, SF3B1, EMP1, IGF2R, DDX17, CAV1, FKBP9, LHFPL6, NOP53, MARCHF7, FEM1A, TKT

Column: 41598_2024_82448_MOESM9_ESM.csv--Meta-analysis
Genes (141): EEF1A2, SERPINB13, RGS18, PRUNE2, GRB14, PLXNA4, TSPAN1, COL6A5, ORAI2, TANC1, SLC2A5, CCDC136, ELAPOR1, TFF3, DIRAS2, TMEM72, SPATS1, MSTN, DPP4, PAPLN, OR11H7, CCDC146, ZKSCAN8, SH3PXD2A, PIEZO2, MT2A, DTNA, CCL11, CIMIP1, CADPS, MTUS2, NWD1, MALL, NAV3, TERT, GPR19, APOLD1, ATP2B2, KCNH7, PTPRZ1, SPHKAP, CFAP263, SERHL2, C1QTNF6, KLRF2, ABO, GPC6, FFAR4, KIF15, TTC6, KCNH8, IGDCC4, CNN1, WIF1, NR4A3, PLCXD3, RSPO1, HHATL, ASB4, RRM2, MPZ, CCDC88A, ZNF529, DCLK3, CCDC102B, LRRC15, SPIN2A, RAPH1, SLC26A4, IL17B, AIRE, UPK3BL1, ACTG2, KPNA5, FAM216B, RIIAD1, LDLRAD1, MORN3, PLEKHH2, MINAR1, KLHL33, SPIC, IGFBP1, VNN2, CALN1, CDKL1, ATP6V0D2, CLEC2A, AQP5, EVPL, SERPINB7, UPK1B, CILP2, GALNT15, SPACA9, NT5DC3, CACNA1C, SGCA, GABRB1, COX7B2, HEPHL1, PBLD, GPAM, RIPK4, NMNAT2, PLIN5, CNR1, GSTA3, CFAP90, DYDC2, CLGN, GTF3C4, KLHL38, ALPK3, GALR2, LRRC10B, GREB1L, PON3, TTR, PRDM5, PCP4, GZMB, KRT14, USP13, RDH16, GABRG3, OR2I1, TDRD9, ATP5MK, INTS6L, CXCR3, IGFN1, MAFF, RSPH14, NPAS4, ZNF214, ANXA8L1, DYNLT4, OOSP2, DNAJB13, ATOH8

Column: 41598_2024_82448_MOESM9_ESM.csv--TWAS_GO
Genes (14): ETFBKMT, HCLS1, ADAMTS8, TXNDC15, COX10, NLRP12, ARHGAP44, QSOX2, TIGAR, PFAS, SBSN, RANGRF, GAA, NUDT9

Column: 41598_2024_82448_MOESM9_ESM.csv--TWAS_WGCNA
Genes (28): SLC29A1, IFI27, TOLLIP, LAPTM4A, PI4KA, SURF4, FOSL2, BMP1, SLC71A2, WAC, TST, PSMA7, IGF2, PNP, ACTN1, ELOC, RAB18, AHCY, ECHDC1, PDCD6IP, TCN2, YES1, TP53BP1, SQSTM1, SSRP1, VPS35, LAPTM4B, DBNL

Column: 41598_2024_82448_MOESM9_ESM.csv--GO_WGCNA
Genes (31): AP2A2, ACTR2, CAPZB, DNAJC10, PTGES3, MT-CO2, ARPC5, GAS6, AGRN, MT-ATP8, MT-ND1, CAPZA2, MT-CO1, SUCLG2, MT-CO3, SPON1, MT-ATP6, PRDX1, LAMC1, MMP14, MT-ND4, COX7A2, ATP6V0A1, QSOX1, MT-CYB, MT-ND3, CFL1, LUM, TXNDC5, ATP6V0D1, CREB3L1

Column: 41598_2024_82448_MOESM9_ESM.csv--GO_Meta-analysis
Genes (24): JPH3, MYL4, KLK5, JCHAIN, CFB, SPP1, C5, SLC6A1, FGB, SLC6A7, SCNN1G, SCN4B, ACTC1, SCNN1B, SLC5A5, CSRP3, ACTN2, FBP2, THBS4, RYR2, EDN2, COL4A3, PITX2, SLC4A7

Column: 41598_2024_82448_MOESM9_ESM.csv--TWAS_GO_WGCNA
Genes (9): DSTN, GPI, ITPR1, RPL11, AOX1, TGM2, APOA1, SMOC2, NCOR1

Column: 41598_2024_82448_MOESM9_ESM.csv--GO_WGCNA_Meta-analysis
Genes (6): THBS1, TNN, VWF, SGK1, MASP1, PIK3R1
